Paper: PMC8703707
Source: Rummagene, which extracts columns of genes from supplementary tables. Genes are given as human symbols even where the study used another organism, and not in the table's order.

Column: ijms-22-13179.nxml--Human_Target
Caption: instructions with a 7500 Fast Real-Time PCR System (Applied Biosystems, Darmstadt, Germany). Human primers (**Table 3**)  Primer sequencesACANCOL2A1SOX9COL1A1COL10A1GAPDH
Genes (5): COL2A1, COL1A1, ACAN, GAPDH, SOX9
